Paper: PMC9822106 (part 10 of 178)
Source: Rummagene, which extracts columns of genes from supplementary tables. Genes are given as human symbols even where the study used another organism, and not in the table's order.

Column: pcbi.1010761.s009.xlsx-Endo_GEMs-V950
Genes (26): MBD5, BAZ2B, EPS8L1, JAZF1, PBRM1, ZNF461, FSAF1, SPSB2, PRKCA, NAA40, CCDC174, UBE2Q1, PRRT2, SPINT2, GRAP, MAP3K3, FHIT, UNC119, URI1, TNFRSF10D, AGA, GOLGA8B, PXK, RALGAPA1, TMCO6, FBXL4

Column: pcbi.1010761.s009.xlsx-Endo_GEMs-V951
Genes (26): ST3GAL2, SMG6, DUS2, SLC25A30, PTER, LEF1, SESN3, MAST3, DENND1B, ADM, GSAP, INKA2, RFX1, MTHFR, ARID1A, BRCC3, TMEM170A, CNNM2, MYLIP, MIA2, ADRB2, SDC2, MAP4K4, NIPBL, POLR1F, ARMCX5

Column: pcbi.1010761.s009.xlsx-Endo_GEMs-V952
Genes (26): MICAL2, CPLX1, ZNF280D, DGLUCY, TAF4, ERCC6, ZCCHC18, OBI1, KRIT1, CDKAL1, GCHFR, VPS53, ZNF665, U2AF1, NDST2, TDRD3, SLC46A3, ATXN1, SH3BP2, PCGF3, GPANK1, RPS3, ZNF253, NOP9, FOXK2, ABCD1

Column: pcbi.1010761.s009.xlsx-Endo_GEMs-V953
Genes (25): SLC7A6, GON4L, PNPT1, ZNF764, OSGEPL1, XPC, CLK4, ADRB2, TSPAN13, NSUN5, LYNX1, DENND6A, TYMP, GK5, FOXJ2, WDR37, SCPEP1, NRDE2, ST6GALNAC6, N4BP1, TCIM, L1TD1, PRR12, SMIM5, DIP2A

Column: pcbi.1010761.s009.xlsx-Endo_GEMs-V954
Genes (24): FUOM, KCNMB3, DGKQ, VPS53, ZBTB11, INTS6L, ZBTB14, HOOK3, ANKRD44, STARD4, CPT1A, MLKL, GSTM3, WNT5A, HACD1, ABCB1, VPS8, BTG2, CREBZF, MTRFR, MKNK1, HES1, PIK3CA, GGA3

Column: pcbi.1010761.s009.xlsx-Endo_GEMs-V955
Genes (24): VEGFA, PCGF3, SHPRH, KANSL2, GIGYF1, SMIM43, TIFA, FCHO1, CD40, MARK2, ACAP3, TTC12, AP5Z1, NAA25, TTC21A, DDX51, SOCS5, ORMDL3, CAV1, METTL17, IL4I1, ANO6, MMP3, PPP2R5E

Column: pcbi.1010761.s009.xlsx-Endo_GEMs-V956
Genes (24): CDK10, SIGLEC14, SCYL2, NRGN, SMOX, NSUN5, VWA5A, ZNF160, COL9A3, PIM2, SFSWAP, CARS2, RP2, PM20D2, SH2B1, BBS9, CXCL6, NPDC1, LILRA4, KLRB1, SLC2A13, SLC25A20, ST6GALNAC3, ADA

Column: pcbi.1010761.s009.xlsx-Endo_GEMs-V957
Genes (28): NSUN6, ZNF484, ZNG1E, CD83, CXXC5, PEX6, TTC39B, RDH11, SULT1A1, LRRC69, ZNF548, DPYSL2, APMAP, DGKD, BCL3, ZNF562, MT1E, CPNE8, THADA, KIF2A, SPSB2, ETV1, IFIT1, NCALD, PTGES, ZCCHC8, BCDIN3D, APBB3

Column: pcbi.1010761.s009.xlsx-Endo_GEMs-V958
Genes (27): CCDC180, SESN1, HENMT1, NUDCD3, ZCCHC3, DIPK2A, DDX39B, ZBTB18, SORL1, BAMBI, ZFC3H1, ZNF331, KLHDC1, ZC3H7A, NIPBL, CCL3, NBPF15, YY2, GAB3, INAFM2, CPQ, SCYL3, TNRC18, JOSD1, ITPK1, OBI1, UBR5

Column: pcbi.1010761.s009.xlsx-Endo_GEMs-V959
Genes (28): TMEM191C, EXOC8, TFE3, IRF2BP2, PLA2G6, MMP13, TSPAN2, NRG1, PRRC2B, LY75, LYSMD3, S1PR1, GRK5, LRRC27, UBE2G2, CDKN1A, HERC1, GAS1, ACTB, STK38, KDM5D, B4GALT5, TMED8, NIBAN2, CDK1, JAK2, QRSL1, USP33

Column: pcbi.1010761.s009.xlsx-Endo_GEMs-V960
Genes (24): IFIT2, SLCO3A1, ZNF880, INTS8, URI1, NRAS, ZCCHC8, SESN3, NPHP3, SEMA3B, ARMCX4, SFR1, RNF125, RPRD1B, LRRC28, RGPD5, HEPHL1, MTMR10, ATXN7L3B, DRC2, SLC26A2, GPAT4, RARRES2, GTF2IRD2

Column: pcbi.1010761.s009.xlsx-Endo_GEMs-V961
Genes (22): ADNP2, CDK11B, PHF2, JAZF1, RPGR, MARK2, CHN1, PSCA, USP49, IKZF3, SP4, MMRN1, TBK1, BMPR2, RANBP9, TNF, KCTD2, PPP1R3D, HUS1, VAMP1, ZNF280D, IRF2BPL

Column: pcbi.1010761.s009.xlsx-Endo_GEMs-V962
Genes (23): HPS1, LYRM7, RHOJ, RPS6KA5, ZNF468, PTPRG, SRBD1, JHY, ABHD14A, WDR5B, SNX27, CRY1, ZNF844, MTA2, TGM1, ATM, GCH1, NPRL2, NF1, RIPK2, WWC3, HCAR3, MTO1

Column: pcbi.1010761.s009.xlsx-Endo_GEMs-V963
Genes (25): RDH11, DUSP28, ATXN7L3B, MMP7, GPR82, SERPINI1, GLCCI1, IRF2BP2, FAM25A, MTO1, MAP4K5, MUC4, KCNK5, APOM, NFAT5, MKLN1, CALHM2, SHROOM1, TASOR, LFNG, TENT4B, TCF7L2, GALK2, KAT6A, TIGD1

Column: pcbi.1010761.s009.xlsx-Endo_GEMs-V964
Genes (22): NOMO1, VEGFA, HERC2, COXFA4L2, SEC23IP, COG1, TRPM7, PLXNB2, NFKB1, PDGFA, GZMB, INKA2, PDE7B, USP28, RNF6, ZNF528, KDM6B, PRKCA, MED13L, YLPM1, MAPRE2, CLASP2

Column: pcbi.1010761.s009.xlsx-Endo_GEMs-V965
Genes (26): TENT4A, RFFL, TUBGCP5, SWAP70, ETV6, CRCP, CEP295, PDE7A, SPATA33, ATP5MGL, LYSMD3, NATD1, ADPRM, ZNF688, TRAF5, ACSL4, PEX6, ATG2B, SFSWAP, TOM1, SETD1B, WDR44, IRS2, ANKRD36B, FNDC3A, UVSSA

Column: pcbi.1010761.s009.xlsx-Endo_GEMs-V966
Genes (26): TSC2, CNKSR3, GALK2, SPINK5, RAB24, RNF157, CD7, CACNA1A, MAFB, UBR3, DEPP1, STIM1, AGGF1, HERC3, OAS2, PTHLH, PIGB, REL, IL6R, RPAP2, PRKAB2, PBXIP1, SH2B1, RAD51D, ZNF564, HELB

Column: pcbi.1010761.s009.xlsx-Endo_GEMs-V967
Genes (28): TAGLN, NBN, VPS13A, ZNF136, ZNF75A, AFF1, RB1, TMEM161B, ENO3, QTMAN, CCL18, ADPRM, NSUN6, IRAK1, CCDC14, MRPL10, PBX3, DYNC2I1, TTC7A, SMPD1, LYSMD3, REC8, SETD6, PDIK1L, HTT, PNPLA6, ZNF550, POM121C

Column: pcbi.1010761.s009.xlsx-Endo_GEMs-V968
Genes (26): OSBPL11, SETD1A, S100A9, RFX3, RAB3GAP1, PPP6R1, MTREX, HDIP1, TLR2, PARP4, ZNF563, MSRB1, FDXACB1, DIS3, B3GAT2, PRPF39, AMZ1, SNX18, CLDN4, KLHL6, ERMP1, MYSM1, SIMC1, ZBTB1, MDM2, RAB31

Column: pcbi.1010761.s009.xlsx-Endo_GEMs-V969
Genes (27): BORCS6, RARA, MFGE8, H2AC8, ZNF274, IFT38, MRPL53, ZC3H6, KIAA2013, ZBTB40, PLEKHM1, RFX3, ACER3, DIP2A, H1-4, POC1B, ITPKB, IGFBP3, GPR82, STK24, MRPL38, ISG20L2, H1-0, INPP5K, SRD5A3, STXBP2, ZNF517

Column: pcbi.1010761.s009.xlsx-Endo_GEMs-V970
Genes (26): GIMAP5, COA6, ARRDC3, STK32C, TPCN1, LARP4B, HSPB8, BBS2, ZBTB7B, ZNF778, PANK3, ADCK1, TYK2, STRBP, ADAM12, MIGA2, ZNF254, SMNDC1, ZNF865, SLK, EPS8L1, RIMKLB, ZBTB18, GALT, PGD, CNOT4

Column: pcbi.1010761.s009.xlsx-Endo_GEMs-V971
Genes (27): APOD, SLC20A1, CXCL2, TRERF1, FBLN2, CAMK1D, SBNO2, TMPRSS2, STK36, SNAI2, AMMECR1, TSPYL4, ZBTB2, VMO1, MED14, GMFB, SPHK2, VPS36, HSPA2, HELZ, ZNF333, SLC10A7, AP2B1, TENT4B, PREX1, ERO1A, GPALPP1

Column: pcbi.1010761.s009.xlsx-Endo_GEMs-V972
Genes (21): SENP6, PBRM1, SPINT2, GATAD2A, STK11, SAP30, AP1G1, TCF7L2, KPNA6, PPP1R14A, EXOC6, OSGEPL1, ZNF316, RPS27, LYNX1, METTL3, MTHFR, RBM34, CBFA2T2, LTC4S, PEX1

Column: pcbi.1010761.s009.xlsx-Endo_GEMs-V973
Genes (27): FBXW11, NLK, ZCCHC18, ZNF562, SLFN13, PANK3, SLC8A1, FBXO3, USP19, CEP120, USP4, DMXL1, ZNF267, CYB561D1, TGM1, KLHL15, OGG1, PDGFA, SAMD8, KIAA0586, MYD88, TAOK1, RREB1, CWF19L1, NQO1, TNFRSF10D, EPM2AIP1

Column: pcbi.1010761.s009.xlsx-Endo_GEMs-V974
Genes (26): BRWD3, MIOS, NBPF20, ACAA2, ZNF347, ATG9A, MKNK1, RSAD2, AREL1, DAPK2, ZG16B, FAM24B, IL6ST, POU2F2, PTGR3, MLLT11, FBLN2, CLEC16A, CALHM6, SMC1A, TMEM63A, PHKG2, ENTPD4, CTSW, C1orf174, PLPP3

Column: pcbi.1010761.s009.xlsx-Endo_GEMs-V975
Genes (27): ARID1A, PRR4, ZSCAN9, ZRANB1, NIBAN1, SIRPB2, TIFA, NUDT19, YJU2B, TMEM107, ARMCX3, NIPBL, TNKS2, SENP6, DLC1, TUBGCP6, TRIM39, DDI2, SMYD4, CA13, ENPP2, ZNF738, YPEL1, TBP, EMILIN2, EDEM1, TMEM273

Column: pcbi.1010761.s009.xlsx-Endo_GEMs-V976
Genes (26): NFKB1, PFN2, FBRSL1, ZNF738, POMC, PHF3, KLRB1, LAMB3, ZCCHC8, SRCAP, MLLT6, EXOC1, USP28, RCOR1, INPP4B, MACIR, AP1S2, SGSM3, C3orf62, LIMA1, ITCH, TTLL4, ADPRH, ZNF480, TBCCD1, YTHDF1

Column: pcbi.1010761.s009.xlsx-Endo_GEMs-V977
Genes (26): EPG5, TAOK1, WDR59, LCAT, KIN, H2AC20, WDR6, KLHL24, POLH, NRAS, ZBED5, FES, ZNF212, PLCH2, KSR1, IL23A, JARID2, WNT5A, ZNF91, SWSAP1, SLK, GNL3L, TTC7A, ATOSA, TRIM25, PHTF2

Column: pcbi.1010761.s009.xlsx-Endo_GEMs-V978
Genes (28): S100A8, GAS1, TGFB3, CEACAM6, ASXL2, RNF6, ZNF451, SLFN12, SP1, PARP4, PDE7A, OXNAD1, XPO4, THADA, SGTB, RBM10, SGK3, XRCC4, MARF1, PTPN9, DUSP4, FUT8, NBEAL2, COL4A2, TOX, RIPOR2, EHMT1, ZNF624

Column: pcbi.1010761.s009.xlsx-Endo_GEMs-V979
Genes (27): GALNT6, ATXN2, EIF4E3, RGPD5, CKS2, GCA, RASA1, VPS53, SLC71A2, ACSL6, PRICKLE4, HMBOX1, SGMS1, MAP4K5, PSEN1, RDH5, ZNF829, CBFA2T2, TNKS2, RSAD1, PIK3R5, RPS6KA5, KIFC2, ARHGEF40, ZNF518B, SMAD9, PPM1N

Column: pcbi.1010761.s009.xlsx-Endo_GEMs-V980
Genes (25): ZNF253, SLC15A4, H2BC21, LPCAT1, GALNT7, RNF44, RBM45, AP1M1, ZNF8, AKAP8L, JAK3, LAMB1, POLG2, GLYR1, PPM1L, TRUB1, ZXDC, TIPE2, GAB2, GK5, INTS1, ADARB1, LRRC58, TENT4A, TMX3

Column: pcbi.1010761.s009.xlsx-Endo_GEMs-V981
Genes (22): BCL2A1, TCFL5, APOC1, DOK3, GSK3B, STRIP1, TESPA1, ZNF263, DYNC2I1, GNA13, S100A14, EFEMP1, PRRC2B, SLC31A2, HHEX, SLC35E3, CLEC4A, MOB1B, DERL3, UNC119, SPRTN, NIBAN1

Column: pcbi.1010761.s009.xlsx-Endo_GEMs-V982
Genes (27): ZNF136, PBX2, SDC2, H4C8, UVRAG, CENPF, RCBTB1, SMARCC2, PIP4P2, ZNF529, ZNF526, POLR2A, RIF1, KDM5C, CWC22, CD4, ZNF761, RPAP2, HMGCS1, LYL1, FILIP1L, APOM, SPEN, POGK, MGRN1, STRADB, HSPA2

Column: pcbi.1010761.s009.xlsx-Endo_GEMs-V983
Genes (26): KANSL1, NIN, AP1M1, CHMP6, SELE, ZNF419, CLEC2D, ZNF800, ZMYM5, MAU2, KIF21B, TBC1D9, ZNF891, WASHC4, DGKQ, ARHGAP17, ZNF862, MAN2C1, ERGIC1, FBRS, SRGAP2, ZNF569, AP4B1, HIRA, ARMH3, CAPN10

Column: pcbi.1010761.s009.xlsx-Endo_GEMs-V984
Genes (28): KIF21B, NAALADL1, BANP, OSGIN2, MRPS31, PDGFRL, UMAD1, NCK2, CLCN7, EIF5AL1, BRAF, ANO6, LPAR2, LYNX1, STAT2, AEBP2, RND1, SOD3, TMEM87B, CCNK, FAM111A, NFKBIB, PDK3, AGAP9, SLC38A7, ZNF419, KIDINS220, ARL17B

Column: pcbi.1010761.s009.xlsx-Endo_GEMs-V985
Genes (25): MSMP, FBXW11, LPAR6, ZSCAN12, DPF2, GTSF1, PIKFYVE, IL4I1, MADD, MBD2, SP3, NBPF12, KDM5D, TAPT1, HYCC1, LTN1, SNN, ASCC3, KDM1B, EPHX2, FADS3, SPMIP8, CENPV, EXOC3, TAFA2

Column: pcbi.1010761.s009.xlsx-Endo_GEMs-V986
Genes (25): RNGTT, WWC3, SLX1A, EXOG, STK38L, PMS1, CABIN1, ZNF25, PURA, SLCO4A1, TOR1AIP1, HYCC1, MYBL2, RAPGEF6, KLHL18, NBR1, PARP16, LCAT, PTPRS, MIA2, SLC15A4, ZDHHC18, ZNF354B, FAM110D, FBXL17

Column: pcbi.1010761.s009.xlsx-Endo_GEMs-V987
Genes (26): IGHMBP2, CMTR1, ASPSCR1, INTS6L, PALMD, TIGD7, CPEB3, POMT1, KLF11, NNT, MICA, MTMR4, KRABD2, HCFC2, ZNF597, SEC16A, TLK1, NDST2, L3MBTL4, SLC12A6, FAM76A, ANKRD17, GALK2, MZF1, H4C3, SAP30

Column: pcbi.1010761.s009.xlsx-Endo_GEMs-V988
Genes (25): PIGR, ETV3, TMEM170A, RAB5B, ACSF3, PCNX1, RGS14, PIK3R1, AGO2, TACSTD2, ZNF331, RPL7, ZNF587, STK24, CIPC, LYNX1, NR3C1, ZSCAN12, STAC3, SYCE1L, TMEM143, CMPK2, CSNK2A2, FBXO34, KRIT1

Column: pcbi.1010761.s009.xlsx-Endo_GEMs-V989
Genes (24): BMAL1, STAU2, SORD, TOR1AIP1, NR1D2, MON2, PLAGL1, CBX4, GSN, TNFRSF12A, PGAP1, ACSL4, THAP7, RCOR1, SLC25A40, APH1B, RUNX1, NBPF20, HDAC4, CEP250, LTBP4, ZNF668, TIMD4, WWP1

Column: pcbi.1010761.s009.xlsx-Endo_GEMs-V990
Genes (24): FNIP2, TNC, ZSCAN16, PNPLA6, USP7, USP20, H1-2, LMBRD2, OXNAD1, SHLD1, SSBP2, TRPS1, ZFAND4, REXO1, LIMK1, MINDY1, ME2, PSPC1, GRK5, ORMDL3, POMC, BLTP3B, TSPYL2, ACYP2

Column: pcbi.1010761.s009.xlsx-Endo_GEMs-V991
Genes (28): SLC35E1, TNKS, ADAM19, FAS, CHCHD6, ZNF799, SEMA6B, TARS3, ZHX3, MCM5, ANGPT2, NEU1, CDAN1, MTMR11, SLC25A36, TRIM13, INTS15, CXCL5, WIPF2, RASGRP3, P2RY11, TLR5, DYRK1A, TPRN, FAM217B, SNIP1, SEL1L, N4BP3

Column: pcbi.1010761.s009.xlsx-Endo_GEMs-V992
Genes (26): TTBK2, APC, TAF1, CEBPD, NUP214, CDK11A, DIP2A, PIK3C3, ZNF319, MRE11, JHY, PHACTR4, PHF8, LRRC2, ZNF552, TCF20, FCER1A, BOLA2B, HERC3, ATP6V1A, H4C3, SYNJ2BP, SMC1A, RBM12, FAM174B, ATG16L1

Column: pcbi.1010761.s009.xlsx-Endo_GEMs-V993
Genes (23): PAQR8, CTSV, STXBP6, MRPL10, FIBIN, PMCH, DNAJC13, VPS13D, ARFGEF1, ZNF181, TMEM120B, RBM34, ZMYM5, RPTOR, ERRFI1, DKK3, SULT1C4, PTPRG, ZNF275, NUFIP2, RARRES2, SLC2A4RG, HOOK3

Column: pcbi.1010761.s009.xlsx-Endo_GEMs-V994
Genes (23): AP1G2, SETD2, TAPT1, KMT2C, CLEC14A, DAGLB, ANKS3, ABHD10, PRKX, TMEM140, STK32C, CXCL3, RAB2B, ARHGEF15, HFE, ZNF585A, TRAF6, ARID4A, KLHL28, ME2, MADD, NISCH, SNED1

Column: pcbi.1010761.s009.xlsx-Endo_GEMs-V995
Genes (26): OSBPL7, C19orf47, FAM217B, WDR48, ZNF200, WDR54, PCNA, TECPR1, ZNF33A, GAB3, AGER, CCDC146, AP5Z1, MAP3K1, BRCC3, DUSP18, ZNF141, PROSER3, NPC1, DDX19A, IDNK, LY6G5C, LGALS8, LYPD3, CFAP20, TAGLN

Column: pcbi.1010761.s009.xlsx-Endo_GEMs-V996
Genes (26): BICRAL, IL21R, C2CD4B, CBX7, ERN1, RIN2, CCDC88B, NCOA6, PSME4, SPTY2D1, CAMK1D, ARRDC3, C19orf47, COL7A1, ZMYND8, CERK, SIDT2, RANBP9, LYNX1, EHBP1L1, NEK8, MIS18BP1, AP4B1, IGFBP5, CDC42EP3, ZCCHC3

Column: pcbi.1010761.s009.xlsx-Endo_GEMs-V997
Genes (25): ZSWIM4, CLK4, DNASE1, MNT, PTCH2, ARL5B, INTS4, QRSL1, LEAP2, MTRFR, IGF2R, TMEM140, DRC8, CAPN3, CCDC174, AP1AR, BCOR, STRADB, SGSM1, UVRAG, PCDH12, RAB24, EEF1G, MAML2, NABP1

Column: pcbi.1010761.s009.xlsx-Endo_GEMs-V998
Genes (25): KLF11, TPP2, SPOCK2, SEMA6A, APOL2, MRE11, TTC31, PRKX, WDFY2, TUBGCP2, JOSD1, PGAP6, FKBP15, SRRT, TNFRSF21, MARF1, UCHL1, PREX1, SLC43A2, KRT18, MIIP, BCOR, PHKB, ZRANB1, MBD3

Column: pcbi.1010761.s009.xlsx-Endo_GEMs-V999
Genes (28): BIRC3, DNAJA4, NABP1, CA5B, ADAT1, ADA, ARID3A, PRPF39, KRTDAP, TMEM62, MCRIP2, CPNE5, MYBL2, NXPE3, GOLGA8A, CLEC10A, SEZ6, EPS8L1, SCPEP1, NFIL3, ZNF516, SCAMP1, GMEB2, ZNF318, ZNF329, NUP153, FIG4, MIS18BP1

Column: pcbi.1010761.s009.xlsx-Endo_GEMs-V1000
Genes (26): RUFY1, ASPN, CREB3L2, APOC1, ANGPTL4, SFMBT2, RAP1GAP2, TMEM181, S100A6, WDR54, AEBP1, POLR2J2, TARS3, PPP1R14B, ZNF383, NBPF14, OSGIN2, SMCHD1, SSX2IP, QRSL1, ABR, CWC25, PPBP, FUT8, SELENOO, ATR

Column: pcbi.1010761.s009.xlsx-Endo_GEMs-V1001
Genes (26): ELAPOR1, MRPL53, PSMA6, COL17A1, CIC, CTDP1, DRC8, SHLD2, UBXN11, SLC31A2, CEACAM1, C2orf68, ABHD18, MAP3K8, SLC25A36, H2AX, SCAI, PIK3C3, ICA1, NAMPT, PLTP, FRZB, HBB, ZNRF1, FGFBP2, GOLPH3

Column: pcbi.1010761.s009.xlsx-Endo_GEMs-V1002
Genes (26): IQSEC1, MROH1, ZNF441, TRMT10B, PHC2, OTUD7B, PAQR7, INO80B, ERGIC1, TTYH3, PAEP, MAFK, STAT6, UFL1, MBTD1, CCDC91, RTN1, RPAP2, UBN2, EGLN3, VPS13C, ZC3H18, LIMD1, MRPL53, TNF, BMI1

Column: pcbi.1010761.s009.xlsx-Endo_GEMs-V1003
Genes (22): PAQR7, INTS15, ZYG11B, STK24, RHBDF2, AXIN1, PCYT1A, PELI1, ZCCHC2, TRMT10B, HEY1, DUSP16, PRPF39, ZNF84, MIS18BP1, BCL2L1, RPS6KA3, RNF38, ITGB4, ZNF776, PREPL, ZNF439

Column: pcbi.1010761.s009.xlsx-Endo_GEMs-V1004
Genes (26): BTG1, OSBPL5, ING5, MROH1, SLC8B1, ABCD4, RIMKLB, SAMD8, ZNF675, YTHDC2, XPO4, DCLRE1C, POLD4, SHLD2, ZNF677, GAPT, MYL5, MORC3, SNX27, ZNF773, PGD, SERAC1, GPRIN3, FAM169A, ARRDC2, FUOM

Column: pcbi.1010761.s009.xlsx-Endo_GEMs-V1005
Genes (25): TET2, RAPGEF1, ATG14, SLC16A11, INO80D, CCDC146, GPR137B, EVI5, SLC7A6OS, VAV3, HEATR3, CUL9, SMAD9, AXIN1, CTDSPL2, SPHK2, SHLD2, CFB, XYLT2, NLRP1, SFSWAP, CCP110, MPP1, ARRB1, CCDC9

Column: pcbi.1010761.s009.xlsx-Endo_GEMs-V1006
Genes (27): GRK3, KLK11, PLEKHM1, NMB, SLC35E3, ZNF394, OCLN, FGFBP3, SYNE1, GM2A, SZT2, ERO1B, RHPN1, KDM6A, CCRL2, ZBTB18, BATF3, SPIN4, SUPT20H, GMEB1, ANKFY1, TMEM245, SLC17A5, OGG1, NDRG2, CDKN1C, IDNK

Column: pcbi.1010761.s009.xlsx-Endo_GEMs-V1007
Genes (27): FCRL6, PRR14L, PROSER1, ETNK1, ZNF16, OSGEPL1, LETMD1, PLCE1, PIK3C2A, DNAAF2, FBXO28, LENG1, ATOSB, MFHAS1, IDNK, NOP9, OSBPL7, BCAS3, LACTB, CYP2R1, TNFRSF4, ZNF280C, CAPN10, ZCCHC7, FAR1, BTBD7, SCAI

Column: pcbi.1010761.s009.xlsx-Endo_GEMs-V1008
Genes (23): LYRM9, CERT1, ATXN7L3B, ZFC3H1, HYCC2, ARID3B, TNFRSF4, PLCB1, SLC43A1, MSC, NOL10, HNMT, BOLA2B, LTC4S, EDNRB, PATL1, RENBP, ADNP, MED13L, CLIP4, TRMT10C, PACSIN1, RPS6KC1

Column: pcbi.1010761.s009.xlsx-Endo_GEMs-V1009
Genes (25): HACD4, SMURF2, CD55, CPPED1, CD200, RPRD1A, SLC38A9, FBXO11, PPP1R12C, TMEM88, OLFML2B, MGA, NADK, PRR5L, GNB5, LY75, CBFA2T2, PDE2A, YY1AP1, RGP1, ZC3H12A, BEND7, ZBED4, ABCB10, TOP3B

Column: pcbi.1010761.s009.xlsx-Endo_GEMs-V1010
Genes (27): LY6K, NPIPB4, COA6, GABBR1, TCN2, CISH, RMDN2, INPP4B, PLEKHO2, GUCY1A1, LGALS3BP, PHF8, PHC3, TINAGL1, TMEM120A, CENPT, PAEP, FXYD1, ZNF76, SDR39U1, MID1IP1, TOPORS, SLC8B1, ZFYVE28, CMTM8, ELP2, E2F3

Column: pcbi.1010761.s009.xlsx-Endo_GEMs-V1011
Genes (24): PEX39, IFI44, C5AR2, STYX, GPM6B, SFR1, TMEM164, USP25, SNCA, NAA40, ZNRF2, C2CD4B, ACAD8, GMCL1, RRAGD, ZNF134, KMT5B, JMY, ZNF74, ZNF14, CFP, NAF1, LRP2BP, CENPV

Column: pcbi.1010761.s009.xlsx-Endo_GEMs-V1012
Genes (22): TMEM156, SCN1B, C1QB, TTYH3, TDRD9, RNF125, MFSD8, CRADD, METTL17, DNAJB1, BDKRB2, TMEM170A, SOS2, CTLA4, TNFRSF10A, RBM10, YY1AP1, RMDN2, CLASP2, PPM1A, RANBP9, PSD4

Column: pcbi.1010761.s009.xlsx-Endo_GEMs-V1013
Genes (20): TCTA, TBC1D19, SERF1A, BRSK1, ST3GAL5, INPP4A, TRANK1, IVL, GAS7, HLX, PLCL1, KLHL8, KIF3A, ABAT, ZNF142, TMEM245, KDM2B, FBXO46, ZCCHC2, TRIM21

Column: pcbi.1010761.s009.xlsx-Endo_GEMs-V1014
Genes (24): CARF, TUBGCP2, PRRT2, ZNF516, GALNT11, SMAD4, STAM2, RNF216, CARNMT1, NCOA3, B3GALT4, TUBA1B, POLR3A, APOOL, CYTH3, CCDC170, INTS1, ADM5, FSAF1, SIPA1L3, TSLIG3C, SMAD5, GDF11, TCN2

Column: pcbi.1010761.s009.xlsx-Endo_GEMs-V1015
Genes (25): DNAAF9, MFSD11, SLCO3A1, HACD4, ZCCHC8, C2CD3, ARMC7, SCX, LYRM9, TMCC1, IRF7, PAQR7, NRDE2, ZNF687, USP9Y, CCDC71L, RAD54L2, SCN1B, SLC26A11, SLC2A4RG, MTM1, KLHL6, TARBP1, CEPT1, DNAJC27

Column: pcbi.1010761.s009.xlsx-Endo_GEMs-V1016
Genes (27): SLPI, KRI1, MED16, ARL8A, NFKBID, IL1RN, ZNF33A, SFR1, IRS2, ZNF839, CCDC126, CCDC82, SYK, ATP6V1A, RNF44, MATN3, LZTR1, AP1M1, SPRTN, ZBTB14, CCDC174, IRAK3, EMB, ACOT7, TLE4, DOP1A, LSM14B

Column: pcbi.1010761.s009.xlsx-Endo_GEMs-V1017
Genes (25): CYRIA, ARRDC4, CCDC50, BRF1, CDH23, PRKAR2A, PRKAA1, PSMA6, UBE2G2, PDCD1, LIG4, BTAF1, UVSSA, KAT8, ZIK1, CXCL11, POLR1F, TTC7A, SLC39A10, ZNF865, ZNF493, UBR5, XKR8, PTER, MPV17L

Column: pcbi.1010761.s009.xlsx-Endo_GEMs-V1018
Genes (25): HEATR5B, GBP5, CHERP, ZNF230, ATG14, ZNF551, UBE4A, NAP1L5, IREB2, MTMR6, DHX38, SAP30, RAB3GAP1, SRCAP, STAMBPL1, KRT8, TMEM127, INTS6L, GON4L, SYT11, LILRB1, TOM1, PIK3AP1, SOCS7, FAM217B

Column: pcbi.1010761.s009.xlsx-Endo_GEMs-V1019
Genes (25): SYNC, CEMIP, PLCG2, PTGS1, MAML3, ANGPTL4, ZNF273, SLC39A8, UBN2, AP3M2, CCL3, NR2C1, PTTG1, SYNJ1, ASB8, ADAMTS1, PUM1, NECAP1, DIP2B, SUGCT, MTREX, DENND1A, TMEM60, SFN, ADAMTS10

Column: pcbi.1010761.s009.xlsx-Endo_GEMs-V1020
Genes (22): PLEKHM1, ARID4A, EID2B, PALM, ARL8B, MICB, CUX1, AREG, ERO1B, ZNF211, ITFG2, SMG5, MAPK14, YJU2B, NAP1L2, ZNF160, SF3A1, FCGR2A, MMGT1, ARL17A, CCDC88A, C18orf32

Column: pcbi.1010761.s009.xlsx-Endo_GEMs-V1021
Genes (25): RBP5, CASD1, TOR1AIP2, TBK1, TENT4B, ISG20L2, PDE6G, GALNT7, SLC36A4, H2AC6, TTL, KAT2B, AKNA, KSR1, FBXL17, ANKRD42, KIDINS220, BRD9, CWC25, MTMR3, TCF20, GNAO1, GPR146, MTERF2, PLAU

Column: pcbi.1010761.s009.xlsx-Endo_GEMs-V1022
Genes (22): ATP9B, CAAP1, CHIC1, MT1E, ZNF552, TDRD7, SIK3, ZC3H4, NRGN, MAP3K12, GRAP, ZNF776, CCNYL1, EMP2, VPS13C, CNNM3, SPTLC2, ZNF516, SUSD6, JADE1, RERE, SLC36A4

Column: pcbi.1010761.s009.xlsx-Endo_GEMs-V1023
Genes (27): LAPTM4A, USP24, SCAF8, PLCXD1, ACKR1, FBXL5, GTF2IRD2, TARBP1, KBTBD3, N4BP1, THSD1, ZNF451, BEX4, AZI2, LDLR, TAPT1, CHD8, PDK3, GARIN2, HSF4, USPL1, CHORDC1, APBB1, SLC33A1, KLHDC4, PSTPIP2, MVD

Column: pcbi.1010761.s009.xlsx-Endo_GEMs-V1024
Genes (25): ELMO1, PRKAA1, JMJD6, ARID3A, KAT7, ANO6, ANKHD1, CNST, AARSD1, CLCN5, BEST1, NOL9, MCPH1, NAIP, TNFAIP3, KLHL27, CDK13, KDM4C, FAM53B, FOXO3, APOBEC3A, FBXW11, IFRD1, STK38L, PRKCQ

Column: pcbi.1010761.s009.xlsx-Endo_GEMs-V1025
Genes (26): CYB5R5, STX3, COXFA4L3, PIEZO2, ZNF587B, ARL14EP, RAB13, TBPL1, ERMP1, DUSP22, PPP1R3E, KLF16, KLF9, ZNF570, AKT2, EVI5L, TMEM131, KIF1B, ZNF684, SSBP3, SNAP47, CEP250, DENND4C, SETDB1, PCYT2, PYROXD2

Column: pcbi.1010761.s009.xlsx-Endo_GEMs-V1026
Genes (25): EIF2AK3, CNPPD1, MARK2, PITPNC1, PPIP5K2, ZNF708, ZC3H12A, APOL3, SLC2A6, AKAP17A, ZC3H10, ALDOC, ABCC1, BIRC3, RDH5, ZNF16, UBE4A, KLHL2, PLVAP, PIGM, ATP13A2, LUM, AGO2, EXOSC6, TNFRSF10D

Column: pcbi.1010761.s009.xlsx-Endo_GEMs-V1027
Genes (21): ARIH2, KIAA0319L, PLAC9, NHSL2, IDE, AP1M1, CKS2, PLPPR2, INSR, MKNK1, MSI2, DNAJC10, MGRN1, IL6, QPCT, CCDC88B, ARSB, RGS9, NUP98, IKBKB, TNS2

Column: pcbi.1010761.s009.xlsx-Endo_GEMs-V1028
Genes (27): DCP1B, DGKE, ISG20L2, CDK12, LAMA3, XYLT2, FUT4, ENGASE, SCAF4, PROK2, TMEM144, DYNLL2, INSL3, CCNG2, NSUN6, NPEPL1, DDX19A, ZNG1B, ACBD4, CD209, ADRB2, FAM228B, PXK, LRCH3, RBBP5, ZNF230, CYB5R1

Column: pcbi.1010761.s009.xlsx-Endo_GEMs-V1029
Genes (27): ABHD3, SAMTOR, NFKBIA, D2HGDH, SNX9, NGLY1, CHMP6, UBQLN2, PHKA2, GZF1, FAM91A1, GLYR1, TRAPPC9, PGGHG, EIF2AK3, MBTPS1, ITM2A, PRKCD, JDP2, TMEM267, GDPGP1, ACTA2, SIRPB2, ORC4, ZNF227, FSAF1, QRICH1

Column: pcbi.1010761.s009.xlsx-Endo_GEMs-V1030
Genes (26): ELL2, FHL3, ZNF253, STAB1, ATF7IP, VPS13D, ATG2B, DCLRE1C, JCHAIN, KDM4C, PRPF18, TOR1AIP1, WDR37, TSPAN1, CKLF, SLC39A9, LGALS3BP, PAN3, AGFG1, ANKZF1, THEM4, SEL1L3, CTSL, RUFY2, SLC22A15, RAB8B

Column: pcbi.1010761.s009.xlsx-Endo_GEMs-V1031
Genes (27): PRR4, BCL6, USP24, ANKDD1A, GTPBP2, BLOC1S6, CUTC, SLC20A1, ATAD2B, CXCL2, DICER1, PDE6B, ERO1A, KCNE3, FOXK2, ZNF527, FBXO42, FSAF1, UBA7, NOL9, SMNDC1, IL1R1, ZNF184, KPNA6, FGL2, TMEM192, ANKFY1

Column: pcbi.1010761.s009.xlsx-Endo_GEMs-V1032
Genes (27): LYRM1, EPHA1, FNDC3A, RPGR, RAB4B, FUT8, PRKAG2, MSI2, NEK9, FAM199X, SLC38A10, GKAP1, HOMER1, LMO7, IRF9, CDKN1A, RIMKLB, PYGO2, MTREX, APOBEC3F, MAP3K12, GREM1, KMT2B, ZNF324, APCDD1, RAD17, GPAT4

Column: pcbi.1010761.s009.xlsx-Endo_GEMs-V1033
Genes (28): ZNF550, NQO1, TMEM65, EP400, FAM228B, CXCL16, HS3ST1, SIDT2, CYB561D1, KIZ, YBEY, AKT3, DUSP18, EIF5AL1, NAAA, CHSY1, AFAP1L2, ZNF281, TMEM260, SYNJ1, LRRC8D, KLF4, ZSWIM8, TMEM176B, YTHDF3, PDPK1, ZMYM6, FBXO33

Column: pcbi.1010761.s009.xlsx-Endo_GEMs-V1034
Genes (24): TCTA, GPATCH1, SC5D, UBA7, ETV1, CYSRT1, CREB3L2, FEM1B, SP140L, FLVCR1, DDX3Y, NPC1, CYB5R1, TLE3, C18orf32, RNF44, BKGD, COL1A2, AP3M2, UBR2, SUPT20H, TAF4, CAPS, IRAK2

Column: pcbi.1010761.s009.xlsx-Endo_GEMs-V1035
Genes (27): KBTBD3, SLC16A4, H1-2, VPS54, IER5, CYB5R1, TCHP, MCOLN1, TFPI2, ZNF626, ZNF703, NPAT, TYMS, HUS1, ZNF227, ARID1B, ZNF577, RASA4, CD247, CDK19, CARNMT1, HERC5, KIAA1328, GMCL1, OGFRL1, ZNF845, ARHGEF40

Column: pcbi.1010761.s009.xlsx-Endo_GEMs-V1036
Genes (24): NEIL1, TET2, SNAI2, ZNF544, KIAA2013, AQP3, ZNF554, GTF2IRD2B, ZNF117, MCM5, LCOR, ZNF595, CHM, VPS8, RNF4, HIP1R, PGD, SLC49A3, TMCO6, ZNF181, MYD88, SLC18B1, PDE9A, LRBA

Column: pcbi.1010761.s009.xlsx-Endo_GEMs-V1037
Genes (29): BRD10, FBXO46, RNF146, RHEX, SYCE1L, BBC3, USPL1, CLOCK, FBXW7, HAUS2, SGMS2, USP19, ZNF615, ZNF493, MXRA5, SATB1, MED13L, ITGA2, YTHDC2, PARP15, WDR89, CADM1, ACOX1, SUCO, TNFRSF13B, SIRPA, CDC14A, USP36, RPRD1B

Column: pcbi.1010761.s009.xlsx-Endo_GEMs-V1038
Genes (25): ABHD18, UBE2Q1, AP1G1, GNPAT, METTL17, RASA2, IKBKB, SRF, ZFAND4, RAB29, NUP50, ZNF514, PCLAF, RPA4, NUFIP2, GM2A, LRBA, TPSAB1, CCDC91, LETM2, TCF7, PRR14, MRNIP, ZSCAN26, AKAP8L

Column: pcbi.1010761.s009.xlsx-Endo_GEMs-V1039
Genes (24): LRP3, TTC38, MED13, NT5C2, TMEM192, RASD1, BCLAF3, RAB3GAP1, RNF170, BIRC3, SP140, CSAD, CRYZL1, PARP10, KCNE3, FNIP2, BCOR, ZNF248, ARHGAP35, CTDP1, RFX3, PLEKHH2, MESP1, POLK

Column: pcbi.1010761.s009.xlsx-Endo_GEMs-V1040
Genes (25): RAPGEF6, CPSF7, RCOR3, QSOX1, ARMC2, PIM2, OTUD3, WDR73, IKZF5, ZC3H4, TMEM91, BEX3, CCDC57, ATP6V1B2, DHX40, PIDD1, AGAP4, UHRF2, RAB27A, CCL18, ARID2, ZNF407, ZSWIM8, MX2, SPSB2

Column: pcbi.1010761.s009.xlsx-Endo_GEMs-V1041
Genes (25): EXOC4, POLI, GTF3C1, C1orf21, ZNF7, CHD1L, CCNK, LTO1, JAK2, CEP126, CCDC159, ZNF431, ZNF669, FIBIN, VPS37B, NUPR1, TMEM158, TMEM60, SH2D3C, AKAP8L, FBXW8, RCN3, ANKFY1, FOXN2, AASDH

Column: pcbi.1010761.s009.xlsx-Endo_GEMs-V1042
Genes (26): MED1, EEIG1, CCDC88A, TRAPPC10, KIDINS220, TK2, MCM3AP, ZMYM6, ZFAND2A, KIAA0232, STK39, GKAP1, NDRG2, ERO1A, CIDEB, N4BP2, VPS37B, USP10, AFF1, TMEM143, CLEC10A, SFR1, ACSL4, CENATAC, GABARAP, DNASE1

Column: pcbi.1010761.s009.xlsx-Endo_GEMs-V1043
Genes (26): RAD9A, RUNX1, KLF12, ARMC5, AKAP8, TYK2, TULP4, CATSPER2, BCL3, TMEM204, SLA2, THY1, RANBP10, OSBPL11, CASP10, MSH3, OSBPL5, FAR1, WDR44, CCN5, ZBTB1, PDIK1L, BRD9, BCOR, CCDC159, TUBA1B

Column: pcbi.1010761.s009.xlsx-Endo_GEMs-V1044
Genes (28): TBK1, RAB30, PHAF1, NPIPA1, MLLT10, SP3, C5orf22, ERCC6, ZBTB39, ZNF117, PTGES, KCTD2, XPO6, ZNF544, WDR73, MED29, IDE, BDP1, EDEM3, C2orf68, TRIM59, ACBD4, UBE2G2, MCOLN2, B4GALT5, GRK5, PGPEP1, CKAP2

Column: pcbi.1010761.s009.xlsx-Endo_GEMs-V1045
Genes (25): CAPN15, PLEKHO2, KDM4B, SCAI, NEK4, SYNC, SYNGAP1, PLEK, ZNF606, LRRC8B, C15orf40, POU5F2, GGA3, XAB2, GNPAT, KIAA1143, POC5, IFITM3, LETM2, TGFBR3, GBA2, ASB8, HMBOX1, PHAF1, ZNF275

Column: pcbi.1010761.s009.xlsx-Endo_GEMs-V1046
Genes (25): BICD1, CYB5R5, HAS2, DYRK2, COL6A2, PIP4P2, TRIM52, CTDSPL2, SCX, MT1X, ASNS, GABPB2, DCP2, GZF1, DGKA, HERC1, E2F3, CDKN2AIP, ZBED5, WDFY1, AMN1, MRPS31, CIART, TUT7, MAML1

Column: pcbi.1010761.s009.xlsx-Endo_GEMs-V1047
Genes (25): PRKAR2B, AP3M2, TTC32, NSUN5, ZNF765, DHX57, STK38L, HAS1, MYL9, COG8, RASSF4, ASB8, PEX26, BCL11A, TFPI, GPR160, VCPKMT, GPR84, RHBDD1, APCDD1, VEZF1, LTA4H, CXXC1, KIF21B, FKBP4

Column: pcbi.1010761.s009.xlsx-Endo_GEMs-V1048
Genes (22): MYO15B, DRC8, CD244, SLMAP, ZNF75D, SETD6, KIF1B, PATJ, SF3A2, LCORL, ARL4C, CD34, CNBD2, VWA5A, SUPT20H, TUG1, AMFR, PPP3CB, DHX34, AP1G1, PPM1M, PIGM

Column: pcbi.1010761.s009.xlsx-Endo_GEMs-V1049
Genes (27): C1orf174, PHF21A, ERCC5, BOD1L1, RBM43, PDK3, MIGA1, ZNF281, A2ML1, STAT5A, ALDOC, ZC3H7A, SPN, ADAMTS4, ZSCAN26, DNAAF9, ALG12, TENT4A, MAML1, ACADSB, DENND1A, NBR1, ACBD4, SIPA1L1, SHPRH, RELL2, DHRS3

Column: pcbi.1010761.s009.xlsx-Endo_GEMs-V1050
Genes (25): TBC1D4, UACA, SUCO, HOXB2, GCH1, LCAT, HS3ST1, SFSWAP, MLLT11, CENPF, AHI1, ARSD, CEP170, ZNF738, SUSD1, CRKL, MEGF9, WDR6, SYNE3, RPAP2, GPM6B, NAAA, SOCS2, KMO, ZNF276

Column: pcbi.1010761.s009.xlsx-Endo_GEMs-V1051
Genes (24): TRMT1, MRTFB, ZNF736, TAF8, RFWD3, TMEM154, EVI5, PLCE1, ARHGEF9, CEBPB, RAP1GDS1, FBXL5, SEC24C, SUPT6H, APOD, PPP1R16B, PIAS2, PTAFR, SUPV3L1, PRKRIP1, HSPA6, VPS39, SDCBP2, NLRC3

Column: pcbi.1010761.s009.xlsx-Endo_GEMs-V1052
Genes (27): YTHDF1, ICAM1, FAM117B, TNFAIP3, KIAA1143, FAM8A1, DGCR8, IL32, USF1, SKIC3, GMPR, KAT8, DNAJC16, ZYG11B, ASS1, ATXN7L1, ELF3, ITGB4, MTM1, ZNF7, ST3GAL1, RIN2, HNRNPUL2, ANKRD13A, GPR82, C20orf204, ZNF155

Column: pcbi.1010761.s009.xlsx-Endo_GEMs-V1053
Genes (25): MYL1, ARID4A, ALPK1, USP9X, GALK2, LCAT, KIAA2013, KLHL8, APOBEC3G, EEF1G, MYL2, NOMO1, PIK3R1, H6PD, ZNF765, ZNF808, PFKFB3, SGSH, TMEM209, CMPK2, ZFAND4, LYVE1, NUP107, HIF1AN, DXO

Column: pcbi.1010761.s009.xlsx-Endo_GEMs-V1054
Genes (27): FBXL17, C11orf71, RAD17, XYLT1, OBI1, EXOC6, CD14, ZNF266, TAF1A, BCO2, DAGLB, SNX27, TM6SF1, TIA1, FAM91A1, FAP, WASHC1, ERGIC1, PRKACA, YTHDF3, SERPINB8, ZNF844, NPEPL1, GPAT4, KANSL1L, ELK4, ATP10D

Column: pcbi.1010761.s009.xlsx-Endo_GEMs-V1055
Genes (25): GNA13, ZNF793, MDM2, PRKAR2B, STAU2, BLTP3A, C6orf132, LYST, ZNF26, FOSL2, PARP16, GNG7, MSLN, CDK1, RNF170, NOL9, KIAA0586, TNFRSF21, APAF1, TOR1AIP2, TNPO3, SRF, HBB, TGFBRAP1, LETM2

Column: pcbi.1010761.s009.xlsx-Endo_GEMs-V1056
Genes (27): NAP1L5, STK39, CAPS, ULK2, PDLIM1, PIAS2, SBNO1, UBE3D, LCOR, ZCCHC2, PPP1R12C, KRABD2, NAA40, PDS5B, PHLDA2, EBLN2, PKN2, USP38, KAT6B, ABCG1, NR5A2, FAM162B, TBCD, CYGB, SACM1L, ZNF684, MYC

Column: pcbi.1010761.s009.xlsx-Endo_GEMs-V1057
Genes (26): BCL2A1, PCED1A, ATG2A, GOLGA8A, SIRAL2, GCC1, NAIP, DTX3, SMAD3, APPL1, MX2, PIK3C2B, EAF1, SLFN11, HYPK, USP49, C1orf21, TTC32, RRAGB, TRAFD1, CLK4, SETD1B, P4HA2, XIAP, MIA3, CNOT4

Column: pcbi.1010761.s009.xlsx-Endo_GEMs-V1058
Genes (24): SLC35E1, CABIN1, THSD1, PRR14, PHTF1, MICAL1, LTBP4, PDE6B, ZNF7, ZNF480, GABPA, MBOAT7, SAMTOR, DOT1L, PGF, AFTPH, TRIM52, NUMA1, TNFRSF21, HEATR5B, CTBS, TANGO2, CCR10, CLEC11A

Column: pcbi.1010761.s009.xlsx-Endo_GEMs-V1059
Genes (28): MOAP1, MLKL, CEP170, USP11, RNF19B, KMT5B, DDI2, MAN2B2, ARMC8, BEX2, UNK, OTUD5, CYB5D1, MINDY2, ZNG1E, SESN3, FOXP4, NFAT5, INAFM1, GPR155, TVP23C, PPWD1, SMIM8, TRAF6, ZBTB1, ATP6V1A, TPK1, APOBEC3H

Column: pcbi.1010761.s009.xlsx-Endo_GEMs-V1060
Genes (26): NID1, SLN, FKBP15, SPRTN, ZBTB49, ZNF778, MMD, MKLN1, ZNF785, SMPD1, SLC49A3, PPM1A, THAP5, CAMKK2, ABCG1, AKR1C1, LAMB2, GPANK1, TAMALIN, FCF1, EIF2AK3, RPTOR, TMEM127, ANKRD35, ATF5, PUM2

Column: pcbi.1010761.s009.xlsx-Endo_GEMs-V1061
Genes (26): RALGAPA1, RAB33B, NBN, CCDC142, RFWD3, DCN, CWF19L2, XPO6, ASS1, UBXN11, EXOC6, HNRNPUL2, WDR76, TRIM8, UBXN2A, SERPING1, PARP4, CDK10, TNKS, GNPAT, CDCA7, SLC20A1, ZNF518A, MMP7, IQCB1, FBXO3

Column: pcbi.1010761.s009.xlsx-Endo_GEMs-V1062
Genes (26): WRN, TRIM66, OCLN, IRF7, ZNF680, DCAF8, SOS2, RAB4B, CST6, BCL2, SLX1A, ZBTB21, COX7A1, KLF7, ARL17A, F5, GLYR1, ASNSD1, CCDC136, RHOJ, MAPRE2, POLR2J2, SPOPL, GMCL1, RASSF7, MLKL

Column: pcbi.1010761.s009.xlsx-Endo_GEMs-V1063
Genes (27): ITGA10, BCLAF3, USE1, ASGR1, LRG1, ZDHHC6, KIAA0930, CCDC91, YJU2B, PSMA6, APC, PIBF1, ZFP14, SOBP, PRR5, ARHGEF7, ZNF141, CARNMT1, ZNF652, NBPF11, RALGAPA2, TDRD9, ALDH2, FDCSP, FAM184B, E2F3, BPGM

Column: pcbi.1010761.s009.xlsx-Endo_GEMs-V1064
Genes (26): SESN1, IRAK4, LEF1, PRKRIP1, MCOLN1, XRN1, GPR146, SP140L, CIITA, MAU2, DEPDC5, TMEM91, NPIPB4, ZNF429, MAP3K1, SCGB3A1, RNF130, COL12A1, SLC7A7, ZNF445, PAN3, NRL, MON2, TANGO2, ZNF687, PLCB1

Column: pcbi.1010761.s009.xlsx-Endo_GEMs-V1065
Genes (26): ADAMTS10, PUM2, ARL5B, ABHD5, SF3A2, STAG1, TMEM164, RXRA, NGLY1, PDIK1L, CCNA2, LIN37, FURIN, FOXN2, MEMO1, CAPN10, TP53I11, KCTD13, NABP1, S100A7, CAMK1D, HILPDA, SETDB1, ZBTB49, PAQR8, NCALD

Column: pcbi.1010761.s009.xlsx-Endo_GEMs-V1066
Genes (28): WDFY2, USP28, TLR4, ARL4C, DCAF5, PTPRB, LAT2, FLVCR1, UBE4B, MAFK, ZCCHC2, TMEM107, PLEKHG3, MED16, KDM4B, NUDCD3, PABIR3, AMPD3, UBXN2A, BCL9L, PHTF1, RAD17, USP47, RCBTB2, NTS, MROH1, DHX8, LAMP3

Column: pcbi.1010761.s009.xlsx-Endo_GEMs-V1067
Genes (26): ICE2, BEST1, IGHMBP2, MYO15B, SLC25A38, SLC31A2, ARMC2, CYP2R1, ID2, TUBGCP5, NBR1, DYRK1A, TMEM168, SENP1, TTC39B, RAPGEF2, ARHGEF2, MARCKSL1, CH25H, ERMP1, RC3H2, MDM4, DEPP1, NUP50, MLLT11, POLR2M
